Paper: PMC7603307
Gene lists read by software from the paper's tables and supplementary files (Rummagene). Names were converted to human gene symbols, whatever the organism studied; row order is not kept.

Column: 42003_2020_1346_MOESM3_ESM.xlsx-Figure_2C-Unnamed_0
Caption: for the RNA-seq and single-cell RNA-seq data reported in this paper is NCBI GEO: GSE**1**  Supplementary Data 1
Genes (5): UBA7 DIO3 ACKR2 USE1 MAB21L3
